Paper: PMC6443872
Gene lists read by software from the paper's tables and supplementary files (Rummagene). Names were converted to human gene symbols, whatever the organism studied; row order is not kept.

Column: FEB4-9-693-s002.docx-0-Gene
Caption: number and mutations of 50 HMTs encoded by the human genome in BCa (Table **S1**)  Table S1. Frequency of HMT copy number alterations and mutations (%)  Click here for additional data file
Genes (51): ASH1L, DOT1L, EHMT1, EHMT2, EZH1, EZH2, KMT2A, KMT2B, KMT2C, KMT2D, KMT2E, KMT5A, KMT5B, KMT5C, MECOM, NSD1, NSD2, NSD3, PRDM1, PRDM10, PRDM11, PRDM12, PRDM13, PRDM14, PRDM15, PRDM16, PRDM2, PRDM4, PRDM5, PRDM6, PRDM7, PRDM8, PRDM9, SETD1A, SETD1B, SETD2, SETD3, SETD4, SETD5, SETD6, SETD7, SETDB1, SETDB2, SETMAR, SMYD1, SMYD2, SMYD3, SMYD4, SMYD5, SUV39H1, SUV39H2

Column: FEB4-9-693-s003.xlsx-工作表1-Transcription_Factors
Caption: were identified, 15 were high expressed and 18 were low expressed (Fig. 4B, Table **S2**)  Table S2. Differentially expressed transcription factors between KMT2D mutation group and control group  Click here for additional data file
Genes (33): CTCFL, EBF1, EGR1, EGR3, EMX1, EN1, FOS, FOXH1, FOXI1, GATA5, GCM1, HES7, HLF, IRF4, IRF8, MEIS3, MEOX1, MLXIPL, NFATC2, NR4A1, NR4A2, PHOX2A, POU3F2, POU3F4, POU4F3, PROX1, RORC, SHOX, SOX10, SOX15, SOX8, SPDEF, ZIC3
